Paper: PMC3750021
Source: Rummagene, which extracts columns of genes from supplementary tables. Genes are given as human symbols even where the study used another organism, and not in the table's order.

Column: pgen.1003685.s004.docx-4-Pool_1
Caption: for significant covariates (age, gender, CDR and site [WU-ADRC or ADNI]) (Table S1 in **Text S1**)  Information about the known variants.(DOCX)  Click here for additional data file
Genes (5): PSEN2, PSEN1, MAPT, APOE, APP
